Source: Rummagene, which extracts columns of genes from supplementary tables. Genes are given as human symbols even where the study used another organism, and not in the table's order.

Genes (623): ABCC3 ABCD3 ABHD4 ABHD5 ABI3BP ABL2 ACAD10 ACKR3 ACTBL2 ACVR2B ADAM17 ADAM8 ADAMTS9 ADGRF4 ADGRF5 ADIPOR2 ADPGK AFAP1 AFF4 AK2 AK4 AK5 AKAP1 AKIRIN2 AKR1C1 AKR1C2 AKT1 ALDOC ALG5 ALG9 AMIGO2 AMMECR1 AMPD3 ANGPTL4 ANKRA2 ANKRD20A1 ANO7 ANXA4 AP1M2 APOL3 ARFGAP3 ARHGAP12 ARHGAP19 ARHGAP5 ARHGDIB ARL2BP ARL4A ARL6 ARMCX5-GPRASP2 ARRDC3 ARRDC4 ARSJ ARTN ASPH ATP5MC3 ATP6V0D2 ATP7A ATP7B ATPAF1 BANK1 BAZ2A BAZ2B BCL6 BDNF BEND6 BHLHE40 BHLHE41 BIN3 BIRC2 BIRC3 BIRC5 BMP2 BNIP3 BNIP3L BRWD1 BTF3L4 C1orf115 C5orf15 C6orf47 CA9 CABYR CALB2 CALM2 CALM3 CAMKK2 CAMLG CASP1 CAV2 CAVIN2 CCDC59 CCL2 CCL28 CCNA1 CCND2 CCNG2 CCPG1 CD163L1 CD274 CD276 CD58 CDC25C CDC37L1 CDCA3 CDCA7L CDK14 CDK2 CDKN1A CDKN1C CDKN2C CDKN2D CDS2 CEBPD CELF1 CELF2 CENPE CEP57L1 CEP78 CFP CGNL1 CHMP2B CHMP7 CISD1 CIT CLIC5 CLIP4 CLTCL1 CLVS1 CNEP1R1 CNOT4 CNTRL COL1A2 COL5A1 COL8A1 COPS8 COQ4 COX15 COX7B2 CPM CRADD CREB5 CREBL2 CREBRF CSF1 CSF2 CSNK2A2 CST1 CST2 CTHRC1 CTSD CYP1B1 DAAM1 DAZAP2 DBF4B DDIT4 DDX31 DDX5 DEDD DEF6 DENND4C DHFR2 DIPK1A DIPK2A DLG1 DMBT1 DNAAF4 DNAJC6 DOCK9 DPP4 DSC2 DYRK2 DZIP1 E2F6 E2F8 EDEM1 EDNRB EEF1A1 EGF EGFR EGLN3 EGR2 EIF2S1 EIF5A2 ELOVL6 ELP1 EMP1 ENAH ENTPD7 EPB41L5 EPHA4 ERP44 EXPH5 FAM13A FAM162A FAM216A FAM43A FAM89A FAT3 FAT4 FBXL13 FCHO2 FGFR1 FHL1 FKBP4 FKBP5 FLG FMNL2 FNIP2 FOXO1 FOXQ1 FRMD3 FRMD4A FZD8 GANAB GAREM1 GASK1B GATA2 GCNT2 GDPD1 GFPT2 GGT1 GGTLC1 GGTLC2 GGTLC3 GLRX GNA15 GNPDA2 GOLM2 GPC6 GPR137B GPR87 GPRASP2 GPRC5A GRAMD1B GRB10 GSKIP GSN GTF2H3 GTF2H5 GUCY1B1 GYG2 H2BC11 HACD3 HAS3 HBP1 HCCS HDAC9 HIC2 HIF1AN HIVEP1 HIVEP2 HMGA2 HMMR HNRNPUL2 HS3ST1 HSD11B1 HSPA2 ID1 ID3 ID4 IER3IP1 IFT122 IGF2BP3 IL11 IL18 IL1RAP IMPDH1 INSC IRS2 ISCA1 ITGA10 ITGA5 ITGAV ITGB1BP1 ITGB8 JAGN1 KCTD20 KDM3A KDM7A KIAA0408 KIF14 KIF20A KIF22 KIF23 KIF7 KIFC1 KISS1 KLF7 KLF9 KLHL24 KLHL42 KLRC3 KRIT1 KRTAP12-1 KRTAP12-2 KRTAP2-3 LAMC1 LAMTOR4 LBH LCORL LDAF1 LEPR LETM1 LIFR LMNB1 LOC102724197 LOC102724428 LONRF1 LOX LOXL2 LOXL4 LRP10 LSM8 LTB4R LURAP1L LXN LY75 LYPLAL1 MAGEC1 MAL2 MAML3 MANBA MANSC1 MAP2K5 MAP3K20 MAPK6 MAPK9 MATCAP2 MCM6 MED28 MEGF8 METTL9 MIGA1 MLX MNAT1 MORN4 MR1 MRFAP1L1 MRPL33 MRPL4 MSRB3 MT1X MTCL3 MTOR MYBL1 MZT1 NAA15 NAA30 NAA38 NAF1 NALCN NANOS1 NAP1L3 NAPEPLD NDRG1 NEGR1 NEK2 NEURL1B NFIA NFIX NHLRC3 NOL4L NPR3 NR3C2 NREP NRG1 NRK NRROS NSD3 NUBPL NUCB2 NUDT12 NXT2 OAS2 OAS3 ORAI3 P4HA1 PAFAH1B1 PAFAH2 PAIP1 PAOX PAPPA PAQR5 PARD6B PCDH7 PCIF1 PCMTD1 PDCD7 PDE12 PDK1 PDLIM4 PECAM1 PER3 PEX19 PFKFB2 PFKFB4 PGAP6 PGF PGK1 PHF20L1 PI16 PICALM PIF1 PIMREG PITPNA PKD2 PKIA PKIB PLAG1 PLAGL2 PLAT PLEKHB2 PLK1 PLLP PMS1 PNPLA4 POFUT4 PPARA PPARGC1A PPP1R3B PPP2R1B PPP2R2D PPP2R5A PPP6C PRC1 PRDM4 PRELID2 PRKAA2 PROS1 PRPF19 PRSS1 PRSS2 PRSS23 PRSS3 PSMC2 PSPC1 PTGER4 PTGS1 PTPN21 PTPRR PTX3 QKI QTGAL R3HDM4 RAB37 RAB5A RAB8B RACGAP1 RAD51B RALB RAN RAP1A RAP1B RASD1 RBM15B RBPMS2 RCC1 RCE1 RCHY1 RCSD1 RDM1 RECK REEP3 RFC5 RGP1 RGS4 RGS7 RHOBTB1 RIOX1 RNASEH2A RNASEL RNF128 RNF13 RNF141 RNF38 RORA RPP40 RPUSD4 RRAGD RUMY1 RUMY2 RUMY3 RUMY4 RUNDC3B S100PBP SACK1D SATB1 SCARB2 SCD SCG5 SDC1 SEC14L2 SELENOT SELPLG SEMA3B SEPTIN8 SERP1 SERPIND1 SERPINE2 SERPINI1 SHISA3 SHROOM3 SIK1 SIX1 SLA SLC14A1 SLC16A4 SLC25A25 SLC25A30 SLC25A35 SLC2A14 SLC2A3 SLC36A1 SLC40A1 SLC46A1 SLC4A4 SMAD7 SMARCE1 SNX16 SOX21 SP100 SPAG4 SPAG5 SPATA2 SPATS2L SPC25 SPCS1 SPCS3 SPINK1 SPNS2 SPOCK3 SPOPL SPTBN1 ST3GAL1 STC1 STMN1 STX3 SWT1 SYNC TACC3 TAGLN TASOR TBL1XR1 TBXAS1 TCF4 TCFL5 TCN1 TDG TESMIN TET1 TET3 TFPI2 TFRC TGFBI THBD THBS3 TIPE1 TKT TLCD4 TLR2 TLR4 TM4SF19 TMCC3 TMEM106B TMEM167A TMEM170A TMEM171 TMEM260 TMEM38A TMEM54 TMEM64 TMEM65 TMTC3 TMX3 TNFAIP3 TNFSF10 TNFSF15 TNFSF4 TNIK TPK1 TPP1 TRIB1 TRIM26 TRIM59 TRIP13 TRMT2B TROAP TRUB1 TSPYL4 TSPYL5 TTLL11 TXK TXNIP UBE2N UGCG USF3 USP13 USP2 USP31 VAMP4 VEGFA VLDLR VNN1 VSNL1 VWA1 WASF3 WFDC3 WSB2 XXYLT1 YOD1 YPEL2 YPEL3 ZBTB1 ZC3HAV1L ZCCHC10 ZDHHC12 ZFAND4 ZNF175 ZNF25 ZNF614 ZNF681 ZNF706 ZNF804A ZNRF2
Column: Supplementary_Data2.xlsx-Different_Gene-Unnamed_1
Caption: expressed, including 283 upregulated genes and 365 downregulated genes in MCF-7 cells overexpressing miR-28-5p (**Table SI**)

Paper: PMC7447326
